Gene lists read by software from the paper's tables and supplementary files (Rummagene). Names were converted to human gene symbols, whatever the organism studied; row order is not kept.

Genes (9): CCR7 CD19 CD27 CD28 CD4 CD8A FAS HAVCR2 LAG3
Column: jitc-13-8-s001.docx-0-Specificity

Genes (10): CCR10 CCR4 CCR5 CCR6 CD19 CD4 CD8A CXCR3 CXCR5 IL7R
Column: jitc-13-8-s001.docx-1-Specificity

Paper: PMC12323522
